Paper: PMC12047781
Gene lists read by software from the paper's tables and supplementary files (Rummagene). Names were converted to human gene symbols, whatever the organism studied; row order is not kept.

Column: pone.0322618.s005.xlsx-S1_Table-The_coefficient_of_each_gene_in_the_hypoxia_model
Genes (13): SAMD9, LYZ, PLAU, KRTCAP2, DDX60L, INSIG2, U2AF1, IGLL5, SCN1B, LTC4S, SATB1, DSC2, MICAL1
